Source: Rummagene, which extracts columns of genes from supplementary tables. Genes are given as human symbols even where the study used another organism, and not in the table's order.

Genes (30): NDUFV2 COX4I1 UQCRB UQCR10 UQCRC1 NDUFB11 NDUFA12 NDUFB6 NDUFA9 NDUFV1 COX7A1 UQCRC2 NDUFA10 NDUFS7 COX6B1 NDUFA2 NDUFS5 NDUFS3 COX6C COX6A2 UQCRQ NDUFA8 NDUFA7 UQCRFS1 NDUFB9 NDUFA5 NDUFS1 NDUFA6 NDUFC2 NDUFS4
Column: EMBJ-40-e106174-s007.xlsx-3-Gene_name_A
Caption: set from our laboratory, by in‐solution XL‐MS (Liu et al, 2018) (Fig 4B, Dataset **EV3**)  Dataset EV3  Click here for additional data file

Genes (31): NDUFB8 NDUFB4 NDUFA1 COX4I1 COX6C NDUFA8 NDUFA6 NDUFA2 COX6B1 UQCRC2 NDUFV2 UQCRC1 NDUFA7 UQCR11 NDUFS5 NDUFA5 NDUFB5 UQCRFS1 NDUFV1 CYC1 NDUFA13 COX6A2 NDUFA10 NDUFA9 COX5B NDUFB9 UQCRB NDUFA12 NDUFAB1 NDUFS7 NDUFS4
Column: EMBJ-40-e106174-s007.xlsx-3-Gene_name_B
Caption: set from our laboratory, by in‐solution XL‐MS (Liu et al, 2018) (Fig 4B, Dataset **EV3**)  Dataset EV3  Click here for additional data file

Genes (18): NDUFB4 NDUFS1 NDUFA7 NDUFS4 NDUFA9 NDUFA8 NDUFA2 NDUFB11 NDUFV2 NDUFB6 NDUFA5 NDUFA11 NDUFV1 NDUFB9 NDUFC2 NDUFB1 NDUFA12 NDUFS7
Column: EMBJ-40-e106174-s007.xlsx-4-Gene_name_A
Caption: set from our laboratory, by in‐solution XL‐MS (Liu et al, 2018) (Fig 4B, Dataset **EV3**)  Dataset EV3  Click here for additional data file

Genes (16): NDUFV2 NDUFB1 NDUFA2 NDUFB11 NDUFA7 NDUFB5 NDUFA5 NDUFA9 NDUFS4 NDUFA12 NDUFB9 NDUFB4 NDUFA11 NDUFA10 NDUFS5 NDUFV1
Column: EMBJ-40-e106174-s007.xlsx-4-Gene_name_B
Caption: set from our laboratory, by in‐solution XL‐MS (Liu et al, 2018) (Fig 4B, Dataset **EV3**)  Dataset EV3  Click here for additional data file

Genes (31): NDUFC2 NDUFAF1 NDUFV2 COXFA4 NDUFA7 NDUFAF2 NDUFS2 NDUFB10 NDUFS4 NDUFA12 NDUFA8 NDUFS1 NDUFS3 NDUFB8 NDUFV3 NDUFA13 NDUFB11 NDUFS6 NDUFA5 NDUFA9 NDUFV1 NDUFS5 NDUFB5 NDUFB9 NDUFA10 NDUFB6 NDUFB4 NDUFA6 NDUFS7 NDUFA2 NDUFS8
Column: EMBJ-40-e106174-s007.xlsx-5-Gene_name_A
Caption: set from our laboratory, by in‐solution XL‐MS (Liu et al, 2018) (Fig 4B, Dataset **EV3**)  Dataset EV3  Click here for additional data file

Genes (29): NDUFA13 NDUFC2 NDUFV1 NDUFAF2 NDUFB10 NDUFS1 COXFA4 NDUFS2 NDUFA12 NDUFS6 NDUFS4 NDUFA5 NDUFA9 NDUFB11 NDUFA6 NDUFA8 NDUFA2 NDUFV3 NDUFAF1 NDUFS7 NDUFS3 NDUFB9 NDUFA10 NDUFB8 NDUFA7 NDUFS5 NDUFV2 NDUFS8 NDUFB4
Column: EMBJ-40-e106174-s007.xlsx-5-Gene_name_B
Caption: set from our laboratory, by in‐solution XL‐MS (Liu et al, 2018) (Fig 4B, Dataset **EV3**)  Dataset EV3  Click here for additional data file

Paper: PMC7883291
